Paper: PMC9975663
Gene lists read by software from the paper's tables and supplementary files (Rummagene). Names were converted to human gene symbols, whatever the organism studied; row order is not kept.

Column: cd-22-0659_supplementary_tables_suppst1.xlsx-4-Supplementary_Table_S4_Lowest_scoring_transcription_factors_in_US_EU_cohort_samples
Caption: Supplementary Table S1 shows Clinical information of US/EU patients analyzed. Supplementary Table S2 is a summary of whole genome cfDNA analyses. Supplementary Table S3 shows clinical information of Hong Kong patients analyzed. Supplementary Table S4 shows the lowest scoring transcription factors in US/EU cohort samples. Supplementary Table S5 lists the plasma volume and cfDNA amounts used in genomic libraries  Click here for additional data file
Genes (9): KDM4A ZNF331 ZNF605 POU2F1 ZNF423 ZNF395 ZNF786 ZNF141 ZNF239

Column: 616.nxml--TF
Caption: biological relevance to chromatin organization and liver cancer, whereas the low-scoring TFs did not (**Table 2**)  Top scoring TFs in US/EU cohort samplesZNF512ZNF184PCBP2JUNPHB2ATF2ATF7TEAD4ARID3AJUND
Genes (10): ATF7 JUN TEAD4 ZNF184 ARID3A PHB2 JUND ZNF512 ATF2 PCBP2
